Paper: PMC7054621
Source: Rummagene, which extracts columns of genes from supplementary tables. Genes are given as human symbols even where the study used another organism, and not in the table's order.

Column: ajas-19-0416.nxml--Target_gene
Caption: receptor γ (PPARG) and fatty acid-binding protein 4 (FABP4). Primer sequences are listed in **Table 1**  Primer sequence for gene expression analysisOCT4SOX2NANOGRUNX2ONACANCOL2A1PPARGFABP4HMBS
Genes (10): ACAN COL2A1 FABP4 HMBS NANOG POU5F1 PPARG RUNX2 SOX2 SPARC
